Paper: PMC9654174
Gene lists read by software from the paper's tables and supplementary files (Rummagene). Names were converted to human gene symbols, whatever the organism studied; row order is not kept.

Column: cells-11-03356.nxml--Gene
Caption: differences using the comparative ΔΔCT method. The primer sequence is available in Appendix B (**Table A2**)  Sequence of the primers used for the real-time-PCRACTA2reverceBGLAPBMP2Col1A1ENPP1PERIOSTINRUNX2SPP1
Genes (6): ACTA2, BGLAP, BMP2, ENPP1, RUNX2, SPP1
